Gene lists read by software from the paper's tables and supplementary files (Rummagene). Names were converted to human gene symbols, whatever the organism studied; row order is not kept.

Genes (12): MAT1A APOC1 ARVCF COMT APOE TXNRD2 CYP1B1 POR BDNF DTNBP1 NECTIN2 TOMM40
Column: noac171_suppl_suplementary_table_s4.xlsx-Table_S4-Unnamed_1
Caption: biologically connected. The results of the topological analyses of each node are listed in **Supplementary Table S4**  Click here for additional data file

Genes (15): TXNRD2 BDNF MAT1A POR MGMT KCTD1 TOMM40 DTNBP1 COMT NECTIN2 APOC1 CYP1B1 APOE CEP128 ARVCF
Column: noac171_suppl_suplementary_table_s3.xlsx-Table_S3-Table_S3_The_seed_of_genes_and_their_proteins_associated_to_BRT
Caption: MAT1A, CYP1B1, COMT, ARVCF, TXNRD2, BDNF, BDNF-AS, DTNBP1, MGMT, CEP128, DISC1FP1, KCTD1, and APOC1 (**Supplementary Table S3**)  Click here for additional data file

Genes (14): MGMT CYP1B1 DTNBP1 KCTD1 COMT TOMM40 TXNRD2 CEP128 ARVCF APOC1 BDNF MAT1A POR APOE
Column: noac171_suppl_suplementary_table_s3.xlsx-Table_S3-Unnamed_2
Caption: MAT1A, CYP1B1, COMT, ARVCF, TXNRD2, BDNF, BDNF-AS, DTNBP1, MGMT, CEP128, DISC1FP1, KCTD1, and APOC1 (**Supplementary Table S3**)  Click here for additional data file

Genes (27): DBH MAOB ALB MAOA POR PCSK9 CEP128 DDC DTNBP1 IL6 COMT APOA5 APOE TXNRD2 APOA2 BDNF ARVCF MAT1A MGMT AHSG APP CYP1B1 KCTD1 NECTIN2 APOB APOA1 TOMM40
Column: noac171_suppl_suplementary_table_s8.docx-0-Unnamed_0; noac171_suppl_suplementary_table_s8.docx-1-Gene; noac171_suppl_suplementary_table_s8.docx-2-Gene; noac171_suppl_suplementary_table_s8.docx-3-Gene; noac171_suppl_suplementary_table_s7.xlsx-Table_S7-Unnamed_5; and 1 more
Caption: of giant components of PPI networks associated with BRT. For this purpose, giant components (**Figure S8**)  Click here for additional data file

Genes (67): LRP2 NTRK2 SEPHS2 APOA5 PLTP DDC APOE MTR IL6R LRP8 COMT PSEN1 APOC3 MAT2B IL6 JUN MAOB APOC1 CYP1A1 NGF BLOC1S3 BHMT APOB MAT1A SNAPIN TXN2 BDNF APOA2 NTF4 CYP1B1 BLOC1S1 MAOA NTF3 CDK5R1 PCSK9 BLOC1S2 APOC2 STAT3 LIPC APOA1 TIAM1 BLOC1S6 BHMT2 LDLR DTNBP1 TXNRD2 EPHX1 SHC1 APBB1 LRP1 BLOC1S5 NTRK1 CDK5 DBH SORT1 NTRK3 GRIN2B APP ARVCF AHSG BLOC1S4 MAPK8 JAK2 MAT2A ALB NGFR LPL
Column: noac171_suppl_suplementary_table_s5.xlsx-Table_S5-Unnamed_1
Caption: in the BRT-PPI network. Based on these results, we identified a network of proteins (**Supplementary Table S5**)  Click here for additional data file

Genes (107): BLOC1S3 CDK5R2 NTRK3 NDEL1 SORL1 ABCA1 LPL SEPHS2 JUN CYP1A1 JAK1 APOA5 DBH MAOA ARHGDIA PLTP NGF SHC1 GRIN2B BDNF DUSP16 AKT1 COMT NFATC3 LIPC EPHX1 VEGFA APOA1 MAPK8 SRC MAOB APOC3 APOB IL6R IL10 FRS2 BLOC1S4 JAK2 AHR ALB LRP2 TXNRD2 JAK3 CYP1B1 ARVCF IL6 CDK5 LRP1 MTR NTF3 PPP1R1B CDC42 MTHFR CCND1 MTTP PCSK9 TP53 MTRR APOC1 RELN MAT2A PSEN1 DLG4 SREBF2 APOE EGFR BLOC1S6 APOA2 MAPK8IP1 TXN2 BHMT2 MAT1A APBB1 NDN TH STAT3 DDC IL6ST SOCS3 BCL2L1 NTF4 IL4 CDK5R1 BLOC1S5 DUSP8 RHOA SORT1 AHSG NTRK2 MAT2B BLOC1S2 TIAM1 NGFR GPIHBP1 LPA BHMT SNAPIN APP APOC2 LDLR BACE1 DTNBP1 LRP8 IL17A CUBN NTRK1 BLOC1S1
Column: noac171_suppl_suplementary_table_s15.xlsx-Table_S15-Unnamed_1
Caption: (Figure S8) of the BRT-PPI and COMT-extended-PPI networks were generated (Supplementary Tables S14 and **S15**)  Click here for additional data file

Genes (104): CYCS COX5A NTF3 RELN TIMM17B ATP5F1B TIMM44 APP NDUFB8 BLOC1S5 BLOC1S2 GRIN2B SHC1 VDAC1 DTNBP1 TIMM8A TOMM70 BACE1 UQCRFS1 NTRK2 COX5B AFDN TIMM9 BDNF MTX2 TIMM17A APOC2 CYP1B1 TIMM10B MAOB TIMM10 NECTIN2 MTX1 MT-CYB PVR MAT2B APOE TOMM22 NTF4 CEP128 APOA2 HRAS BLOC1S6 TXN2 FRS2 IMMT APOC1 PSEN1 TIGIT TIMM13 ABCA1 MTTP COMT LRP8 PCSK9 ARVCF UQCRC2 TIMM21 TFAP2A CD226 BLOC1S3 CYC1 LRP1 TOMM20 APOA1 NDUFS8 BLOC1S1 ARHGDIA APBB1 TXNRD2 NGF UQCRQ UQCRH AHSG MGMT TIMM50 TOMM40 UQCRB LPL HSPA9 TFAP2B LDLR UQCR10 APOC3 NGFR NTRK1 POR TOMM7 TIMM23 MAT2A MAOA APOB GRPEL1 KCTD1 MAT1A UQCR11 CHCHD6 TFAP2C SAMM50 DLG4 SNAPIN UQCRC1 PAM16 TIMM8B
Column: noac171_suppl_suplementary_table_s14.xlsx-Table_S14-Unnamed_1
Caption: this purpose, giant components (Figure S8) of the BRT-PPI and COMT-extended-PPI networks were generated (**Supplementary Tables S14**)  Click here for additional data file

Paper: PMC9925695
